Gene lists read by software from the paper's tables and supplementary files (Rummagene). Names were converted to human gene symbols, whatever the organism studied; row order is not kept.

Genes (7): GAPDH, HK2, LDHA, SIRT4, SLC2A1, UHRF1, WRAP53
Column: med-2022-0624.nxml--Antibody
Caption: WDR79E-cadherinN-cadherinSIRT4UHRF1GLUT1HK2LDHAGAPDH

Paper: PMC9843230
